Gene lists read by software from the paper's tables and supplementary files (Rummagene). Names were converted to human gene symbols, whatever the organism studied; row order is not kept.

Genes (7): RBM12 RFX3 SLC35E1 NDUFB6 ATP8A1 RECK ATP6V1A
Column: Data_Sheet_1.xlsx-Table10_-_Variants_in_COSMIC-Supplementary_Table_10_All_loci_that_were_found_in_COSMIC_database
Caption: and BMI between case and control group in discovery and replication are listed in **Supplementary Table 1**  Click here for additional data file

Genes (6): RBM12 RECK NDUFB6 SLC35E1 ATP6V1A RFX3
Column: fonc-09-00574.nxml--Gene_information
Caption: of 50 variants with the COSMIC annotation that had lower Prm is summarized in **Table 4**  The variants with lower Prm found in COSMICDLGAP4-AS1RBM12RFX3ATP6V1AATP8A1RECKSLC35E1

Genes (6): RFX3 RECK SLC35E1 ATP8A1 ATP6V1A RBM12
Column: fonc-09-00574.nxml--Gene
Caption: of 50 variants with the COSMIC annotation that had lower Prm is summarized in **Table 4**  The variants with lower Prm found in COSMICDLGAP4-AS1RBM12RFX3ATP6V1AATP8A1RECKSLC35E1

Paper: PMC6626914
